Paper: PMC9974450
Gene lists read by software from the paper's tables and supplementary files (Rummagene). Names were converted to human gene symbols, whatever the organism studied; row order is not kept.

Column: mmc1.docx-0-gene
Caption: Multimedia component 1
Genes (8): FN1 SLC39A10 EGF SLC39A6 GAPDH MMP1 COL3A1 COL1A1
